Paper: PMC5568367
Gene lists read by software from the paper's tables and supplementary files (Rummagene). Names were converted to human gene symbols, whatever the organism studied; row order is not kept.

Column: 12872_2017_653_MOESM4_ESM.xlsx-Sheet1-GeneSymbol
Caption: this study can be found in the Supplementary Material (Additional files 1, 2, 3, **4**)  MiRNA-gene-network and miRNA-targets-relation. (XLSX 382 kb)
Genes (428): ABCD3 ABLIM3 ACOX1 ACTR2 ADAMTS9 ADGRL3 AEBP2 AFF3 AHCYL1 AICDA AKAP11 AKAP5 ANK3 ANKRD16 ANP32E ANTXR1 ANXA11 APBA2 APBB3 AREL1 ARF4 ARHGEF3 ARSK AS3MT ATAD2B ATF1 ATP1B3 ATP2B4 ATP5MG ATP7A ATP9A ATXN10 BAZ2A BCAM BCL2L12 BCL3 BDNF BPNT2 BRMS1L BRWD1 C9orf72 CACNA1C CADM1 CAMSAP2 CAP2 CATSPER2 CCDC117 CCDC88A CCT6B CD2AP CD40LG CD47 CD69 CDC42BPA CELF6 CFL1 CHAMP1 CHCHD10 CHIC1 CHL1 CLCN3 CLDN11 CLIP3 CNMD CNNM3 COL11A1 COL4A4 CORO1C CPEB2 CPLANE1 CRACD CREB3L1 CRISP3 CSRNP2 CTDSP2 CTDSPL CUL5 CX3CL1 DAB2IP DAZAP2 DBNDD2 DCANP1 DENND2B DENR DHDDS DKK3 DLGAP1 DLGAP2 DNAJB6 DNAJC30 DUS2 DUSP1 DYNLT3 EDAR EGR1 EGR2 EIF3A EIF3J ENO2 ENTPD5 EOMES EPAS1 EPHA4 EPHB1 ERMN EVI5 EXOC4 EZH1 FAR1 FAT2 FBXW7 FGF9 FHL1 FKBP15 FMNL2 FN1 FNBP1L FNIP2 FOXF2 FOXN2 FOXN3 FOXQ1 FRMD4A FRS2 GALNT7 GBA2 GCLM GHR GJA3 GJC1 GLCCI1 GLRA3 GNAO1 GOLGA8A GOSR2 GPR158 GPX2 GPX3 GRB2 GRM1 GRM3 GXYLT1 H2AZ2 HAND1 HAS2 HBEGF HBS1L HECTD2 HEY1 HOXA9 IER5L IGF1R IGF2 IGSF11 INTS6 IRS2 ITGA5 ITPRID2 JAKMIP2 JAZF1 JOSD1 JPH2 KAT2B KCNC4 KCNMB4 KCNN3 KCTD1 KCTD2 KCTD3 KCTD7 KDM2B KDM6B KIAA1217 KITLG L1CAM LARP4 LASP1 LDB3 LHFPL2 LIPH LMTK1 LRP12 LRP2 MACO1 MAP1B MAP1LC3B MAPRE3 MARCKS MBNL1 MBTPS1 MECOM MEF2D MEGF10 MET MICAL3 MINAR1 MITF MNT MOB1B MPP1 MSN MSRB3 MTCH2 MTMR9 MYEF2 MYO19 MYO1D MYO5A MYRIP N4BP1 NAB2 NADK2 NAV2 NBN NCALD NCKAP1 NCOA4 NECTIN4 NELL1 NFIB NFKBIB NIPSNAP1 NKTR NLGN2 NOVA1 NPTN NR5A2 NRP2 NSMAF NTF3 NTNG1 NUAK1 NUDT21 NYNRIN OPN5 OSBPL10 OTP OTUD6B OXSR1 PALLD PAN2 PAX3 PBX3 PCDH18 PCDH8 PCGF3 PCNX1 PCSK6 PDCD6IP PDGFD PDZRN4 PEAK1 PEDS1 PEG10 PFN2 PHF13 PHF8 PIGH PIK3R3 PIP5K1A PIP5K1B PIWIL2 PLA2R1 PLCG1 PLP1 PLP2 PLPBP PLPPR4 PNOC POGZ POU2F2 PPIE PPM1B PPP1R12B PPP1R9A PPP3R1 PRDM13 PRKAA1 PRKACB PRR30 PSMA2 PTEN PTGER3 RAB10 RAB14 RAB23 RAB3IP RAB6D RAB8B RABL3 RAC1 RAPGEF5 RASA1 RBM4 RBPMS2 REPS2 RGS2 RHCG RHOBTB1 RNF144B RNF19A RPL10 RRN3 RTN4 S100PBP S1PR1 SALL2 SAMTOR SASH1 SCUBE3 SEC22B SELENOI SEMA6A SEPTIN14 SEPTIN8 SEPTIN9 SETD7 SETDB1 SGMS1 SH3BGRL SHC4 SIPA1L3 SLAIN2 SLC16A9 SLC24A3 SLC30A7 SLC35C1 SLC37A4 SLC38A1 SLC39A1 SLC43A2 SLC9A2 SLITRK4 SNX13 SNX30 SOBP SP8 SPAG1 SPATS2 SPOCK2 SPRYD4 SRPRA STAG1 STAG2 STK17A STK39 STRN3 SUN1 SV2A SYN1 SYNC SYNDIG1 SYNE2 TACC1 TAF15 TAGLN3 TAPT1 TBC1D15 TCERG1 TCF7 TCHH TESK1 TFAP2D TGIF1 THBS1 TMEM143 TMEM145 TMEM47 TMTC4 TNFSF11 TOP1 TP53INP2 TPD52L3 TPP1 TRIM36 TRIM62 TRPC5 TUSC2 TXNL1 TYRO3 UBE2A UBE2W UBE2Z UBXN4 USP6NL VASH2 VAX1 VCAM1 VCL VEZT VLDLR VMP1 WDR47 WSB1 WTAP XPR1 YAF2 YOD1 YWHAG ZBTB20 ZC3H12B ZC3H12C ZFAND5 ZFC3H1 ZFP36 ZFPM2 ZIC5 ZMPSTE24 ZMYM4 ZNF117 ZNF138 ZNF200 ZNF266 ZNF28 ZNF280B ZNF3 ZNF33A ZNF385A ZNF440 ZNF493 ZNF521 ZNF607 ZNF629 ZNF676 ZNF706 ZNF714 ZNF831 ZNRF1
